Paper: PMC12765389
Source: Rummagene, which extracts columns of genes from supplementary tables. Genes are given as human symbols even where the study used another organism, and not in the table's order.

Column: mmc1.pdf-0-ACVR1C
Genes (24): CXCR2, BMP4, IL32, IL9R, NGFR, CCL7, CCL2, IL15, IL17RE, IL1RN, ACKR4, TNF, CD4, TNFRSF4, CCL3L3, TGFBR2, CCR7, BMP8B, TNFSF18, GDF6, CCL28, CXCL8, IFNL2, CCR2

Column: mmc1.pdf-0-Unnamed_1
Genes (15): TRAF1, ICAM1, TNFAIP3, CARD14, CXCL2, TNF, CCL4, LY96, CXCL8, CCL13, CXCL3, CCL4L2, CCL19, CARD10, CFLAR

Column: mmc1.pdf-0-TEK
Genes (22): MRAS, CALM3, RASGRP4, GNG4, FGF6, FGF23, PDGFRB, FLT3, NTRK2, FGFR4, LAT, PDGFD, RASGRP2, EPHA2, NGFR, KIT, FOXO4, GNB5, EFNA2, GRIN2B, FGF9, PLA1A
